Source: Rummagene, which extracts columns of genes from supplementary tables. Genes are given as human symbols even where the study used another organism, and not in the table's order.

Genes (9): USP49, MRM1, BDH1, EGFR, GTPBP3, RBM28, ABHD11, DDX49, USH1G
Column: JCMM-27-939-s001.docx-5-Variables_not_in_the_Equation
Caption: A preprocessed expression matrix of gene‐level RSEM values documented in TCGA data sets (Table. **S2**)  Appendix S1  Click here for additional data file

Paper: PMC10064033
